Source: Rummagene, which extracts columns of genes from supplementary tables. Genes are given as human symbols even where the study used another organism, and not in the table's order.

Genes (25): PGAM1, BNC1, ALDOA, HILPDA, KRT17, SLC16A1, MRPS17, GNAI1, CDKN3, ENO1, KCTD11, FOSL1, P4HA1, SLC2A1, DCBLD1, SACK1B, LDHA, CA9, VEGFA, ANLN, PGK1, COL4A6, TPI1, ANGPTL4, SDC1
Column: 12903_2021_1587_MOESM1_ESM.docx-0-Hypoxia-related_gene
Caption: genes previously reported to associate with the efficacy of hypoxia therapy for laryngeal cancer [**1**]  Additional file 1: Table S1. 26 hypoxia-related genes. Table S2. Analysis of correlations between risk score and immune checkpoints

Genes (5): CTLA4, PDCD1LG2, HAVCR2, LAG3, CD274
Column: 12903_2021_1587_MOESM1_ESM.docx-1-Variable_1

Genes (6): CD274, LAG3, TIGIT, CTLA4, PDCD1LG2, HAVCR2
Column: 12903_2021_1587_MOESM1_ESM.docx-1-Variable_2

Paper: PMC8094530
